Paper: PMC4176126
Source: Rummagene, which extracts columns of genes from supplementary tables. Genes are given as human symbols even where the study used another organism, and not in the table's order.

Column: 1476-4598-12-148-S2.doc-0-Table_S1_List_of_genes_differentially_expressed_in_T24_cells_after_PinX1_overexpression_using_a_Human_Cell_Cycle_Real-time_PCR_Array
Caption: functions of PinX1 in UCB cell growth and development, the mRNA expression profiles of T**2**  Additional file 2: Table S1List of genes differentially expressed in T24 cells after PinX1 overexpression using a Human Cell Cycle Real-time PCR Array  Click here for file
Genes (85): ABL1, ACTB, ANAPC2, ANAPC4, ATM, ATR, B2M, BAX, BCCIP, BCL2, BIRC5, BRCA1, BRCA2, CCNB1, CCNB2, CCNC, CCND1, CCND2, CCNE1, CCNF, CCNG1, CCNG2, CCNH, CCNT1, CCNT2, CDC16, CDC20, CDC34, CDK1, CDK2, CDK4, CDK5R1, CDK5RAP1, CDK6, CDK7, CDK8, CDKN3, CHEK1, CHEK2, CKS1B, CKS2, CUL1, CUL2, CUL3, DDX11, DIRAS3, DNM2, E2F4, GADD45A, GAPDH, GTF2H1, GTSE1, HERC5, HPRT1, HUS1, KNTC1, KPNA2, MAD2L1, MAD2L2, MCM2, MCM3, MCM4, MCM5, MKI67, MNAT1, MRE11, NBN, PCNA, RAD1, RAD17, RAD51, RAD9A, RB1, RBBP8, RBL1, RBL2, RPA3, RPL13A, SERTAD1, SKP2, SUMO1, TFDP1, TFDP2, TP53, UBA1
